Gene lists read by software from the paper's tables and supplementary files (Rummagene). Names were converted to human gene symbols, whatever the organism studied; row order is not kept.

Genes (10): WRNIP1, JUND, NR2C2, CREB1, BRCA1, H2AZ1, CTCF, SMC3, STAT1, POLR2A
Column: 41598_2019_40770_MOESM9_ESM.xlsx-p-values-HIRs_1
Caption: Supplementary information SI-9

Genes (7): CHD1, EZH2, CTCF, STAT1, CEBPB, BRCA1, STAT3
Column: 41598_2019_40770_MOESM9_ESM.xlsx-p-values-HIRs_2
Caption: Supplementary information SI-9

Genes (12): BHLHE40, BRCA1, WRNIP1, EP300, STAT1, MAZ, ESRRA, MAX, CTCF, CEBPB, CHD1, STAT3
Column: 41598_2019_40770_MOESM9_ESM.xlsx-p-values-HIRs_3
Caption: Supplementary information SI-9

Genes (10): CHD1, BRCA1, CTCF, CREB1, MAX, MYC, H2AZ1, WRNIP1, STAT3, STAT1
Column: 41598_2019_40770_MOESM9_ESM.xlsx-p-values-HIRs_4
Caption: Supplementary information SI-9

Genes (8): CHD1, H2AZ1, WRNIP1, CHD2, BRCA1, CTCF, STAT1, MYC
Column: 41598_2019_40770_MOESM9_ESM.xlsx-p-values-HIRs_5
Caption: Supplementary information SI-9

Genes (7): EP300, CTCF, BRCA1, CHD1, STAT1, ESRRA, CEBPB
Column: 41598_2019_40770_MOESM9_ESM.xlsx-p-values-HIRs_6
Caption: Supplementary information SI-9

Genes (285): PPM1H, EIF4EBP1, TMPRSS4, ACOX3, PQBP1, ITPK1, B4GALNT3, PREX1, GTF2IRD1, AGTRAP, ABHD12, SETBP1, DRAXIN, TIMM17B, SLC25A25, POU2AF1, ABCD1, GBGT1, SCLT1, LHX4, BSPRY, XPNPEP2, TFCP2, UCK2, FBXO10, POLR1E, LAS1L, TFR2, SYT2, ALPK2, CCAR2, NLRX1, CLMB, TRIB1, TACC1, PRKDC, SLC66A1, PGC, KIF21B, LAMC3, RRP12, USP35, TEX53, SH2D7, AMHR2, CPNE5, BIN3, POU2F3, PRPF40B, ST8SIA5, PDE9A, CTSB, TYSND1, PLPBP, LAD1, ID1, AFAP1L2, SLC35D4, RRP1, C1QTNF2, PRSS1, AKR1B1, KIAA1614, SETD4, GABBR2, ADCY4, GRK5, ECE1, CALHM3, ITSN1, STEAP3, PLAT, MRPS18A, BNIP5, TRRAP, TNNI1, JADE1, RALGDS, CELA1, NEIL1, PYROXD2, SLC29A3, SMIM35, LCT, LHFPL2, TMPRSS3, GARNL3, UNC5B, RAB11FIP4, MAN2C1, LGMN, BICD2, POLR3H, TIAM2, UMODL1, PGS1, MYO5B, CLVS1, GHRH, ACBD6, RNF26, GINS4, INKA2, LAMA3, NMNAT2, TACR2, NINJ2, INPP5D, CIB2, GTF3C6, ERLIN2, SUV39H1, COMMD4, TBC1D1, COL2A1, URGCP-MRPS24, DLG5, FABP6, TFF1, CLU, RAB20, SLC12A7, PREP, MTRF1, RPN2, ERGIC1, ALAD, SPATA31G1, C2CD3, MAMLD1, NEURL1, SLC25A15, SCNN1B, MYO15A, BMP1, NHERF4, WNT11, ELN, RPAP1, ZNF185, CCDC197, PDGFRB, G6PD, KDM5C, KLHDC8A, LOXHD1, CPA5, UBE2QL1, PHKA2, TIMELESS, SPATA32, GALNT6, LAMTOR5, URGCP, VDAC2, SLC12A3, SEPTIN6, ANGPTL2, CAMK2B, CCNJL, ANK1, PRSS8, TRABD2A, DUS2, SPATA13, FRMD4A, RAPGEF3, SH2B2, P2RY6, TTBK1, AIF1L, MACROH2A2, GRIK4, LTK, JADE2, FRS3, PLEKHB1, SRPK2, PPP1R16B, HSD11B2, ZHX2, POU6F1, CDH23, TEX48, SAMD8, HK1, SH3PXD2A, HDHD3, EBPL, APBB2, FDFT1, NXPH3, ARAP1, RALGPS1, SPDEF, MYO7A, SLC35A2, PYGB, CES3, ADGRA2, RBPMS2, HPS1, ENDOU, P2RY2, ZMIZ1, ARHGEF11, KRT80, C20orf203, JDP2, DAP, C10orf105, GDPD5, DNAH17, DNAH6, KAT8, RIPK3, KCNN3, CSF1R, RNF216, FANCC, NFAM1, MAP3K14, SLC60A1, HIVEP3, RBM10, RPUSD4, RAP1A, SZT2, REELD1, IQSEC2, C1QTNF5, VCP, TNFRSF1B, HS1BP3, TMEM106C, CUX1, CHAC1, ZC3HC1, NDST1, C4orf36, ADCY6, CES2, ARL11, FMNL3, LTB4R, ZBTB35, RIN3, GNB5, PEBP4, NIM1K, ACO2, MSN, ARRB1, SRD5A1, COG7, PNPLA1, IDH3A, DPF3, CCNG2, KCTD21, SP1, LITAF, TGM2, SUSD1, CEP135, CLIP2, BPIFB1, MOSPD3, MYO9B, NUDCD3, CTIF, ATP6V0D1, RSPH9, CBR1, ASAP1, DRC12, OAF, SMPD3, AIFM2, RIBC1, PLEKHA2, PSAP, NUAK2, HSD17B10, ROPN1L
Column: 41598_2019_40770_MOESM7_ESM.xlsx-GE_classes-Unnamed_3
Caption: Supplementary information SI-7

Genes (218): ADCY7, MOB3C, MRPL37, MTMR12, APOL2, FHIP2B, CYRIB, ING4, PPP2R5C, FAM81A, UBA1, PIEZO2, CDK16, MANBAL, CUEDC2, DPEP2, ARAP1, CLK3, TMEM248, MTSS1, ARMC1, IKBKB, SMAGP, RCSD1, COQ10A, ZC2HC1C, FLT3, ACYP1, HIPK2, KHDRBS1, PRTFDC1, ZMIZ2, NCOA7, KIAA0040, MYG1, SLC68A1, TMBIM6, C8orf76, NGRN, IPPK, PEBP4, KLK2, CREB3L2, ZFYVE19, FUCA2, CD72, SLC35H1, FRMD4A, BIN3, MRPL43, TMEM185B, FAM53B, NAXD, IL2RG, MAPKAPK2, MTFR1, GALNT16, NOL4L, TTLL13, CLMN, FOXO1, STK24, ST3GAL1, MIB1, NLGN3, LPAR5, MALT1, SNX10, PILRA, ASH2L, IRF2, CBR3, TRIO, CLIP2, SETBP1, TIMELESS, MKNK1, DUS2, IFT38, ZDHHC16, ZC3HAV1, PPARGC1B, SRC, NUGGC, APOL1, ABHD3, TRIM14, TPT1, SLC12A4, SLC25A26, SLC25A25, ATIC, CPLX3, PPP1R14D, FLVCR2, NANS, RCBTB2, AUTS2, UBL7, RGS3, LDLRAD4, SNX15, CUX1, ABCC4, DCHS1, DHRS12, NAIF1, IVD, KIF21B, GFOD1, LHFPL3, TESK1, KCND1, C16orf90, CABLES1, GYPC, HS1BP3, ARL17B, FNTA, CFAP53, STARD10, ESPL1, LRRC32, RIN3, ZMYND8, GNA12, ARID3B, ANXA3, UVRAG, MIP, LRSAM1, SINHCAF, MBD1, TPP1, CORO2A, EXOSC1, BTN3A2, FLI1, CYB5R5, CLDN14, SESN2, BCL2, LMAN1L, ANKRD52, TNFRSF10D, ARL2, NDUFAF6, FOXO4, GRHL2, DAZAP2, PHAX, VDR, BTN2A2, HINFP, ABCG1, DOP1B, ITPK1, TNN, TMEM39B, DENND3, CACNA1S, ELP3, HR, SPINK4, SCAMP2, CXorf65, RPL12, EFCAB12, ALDH7A1, BATF, RALB, LGMN, EXT1, STIM2, RAP1GDS1, PIP4K2A, IL12A, LRIG1, PFDN5, DAPK2, MX2, ZCWPW1, NSMCE2, PRKCH, HIVEP3, MKLN1, UMODL1, C10orf95, NUDT18, APOLD1, CLPB, ATXN1, ZNF79, PREX1, ULK3, MMS19, SLC61A1, RHOBTB2, OTUD5, ATXN7L1, SEC24B, DPEP3, DNAJC17, CD82, NEK9, ACRBP, DDX47, ANKRD33B, KCTD7, SEMA4G, PUDP, RGS10, TRABD2A, MED12, ELMO2, CHST12, SAC3D1, UBAC2
Column: 41598_2019_40770_MOESM7_ESM.xlsx-GE_classes-Unnamed_21
Caption: Supplementary information SI-7

Genes (222): FLT3, C8orf76, LHFPL3, NANS, CUEDC2, PIP4K2A, ST3GAL1, TNFRSF10D, DPEP3, PRTFDC1, TRIM14, BTN2A2, BIN3, EFCAB12, ING4, TPP1, ATIC, KIAA0040, PHAX, RAP1GDS1, CLMN, PEBP4, MX2, DHRS12, CLDN14, APOLD1, NUGGC, BATF, CDK16, TESK1, MOB3C, CLK3, RCSD1, ASH2L, TPT1, DENND3, ARAP1, DNAJC17, TMEM39B, APOL2, MTMR12, HS1BP3, HIVEP3, ARID3B, FRMD4A, ATXN7L1, KCTD7, CYRIB, ZMYND8, ZNF79, IL12A, NOL4L, LRIG1, BTN3A2, NDUFAF6, NLGN3, ABHD3, KLK2, IL2RG, MTFR1, IFT38, FOXO1, MALT1, VDR, CLIP2, SETBP1, ADCY7, ANXA3, GALNT16, SLC35H1, PILRA, CBR3, RALB, GNA12, CABLES1, ARMC1, NAXD, RCBTB2, CORO2A, SINHCAF, UMODL1, LOC124906010, SLC12A4, UBAC2, TMEM185B, ELP3, C16orf90, SAC3D1, LMAN1L, FUCA2, MKLN1, MBD1, DAZAP2, FHIP2B, MIB1, ZMIZ2, CACNA1S, ARL2, MRPL43, HINFP, TRIO, ZC3HAV1, FLI1, GFOD1, FAM81A, HIPK2, PPP1R14D, FNTA, NGRN, ACYP1, UVRAG, PPP2R5C, ANKRD52, PIEZO2, TTLL13, KCND1, CUX1, IVD, RPL12, MED12, SNX10, RHOBTB2, KHDRBS1, PREX1, ID1, CPLX3, ARL17B, CD72, ATXN1, AUTS2, FLVCR2, PPARGC1B, SCAMP2, ESPL1, NEK9, STARD10, SLC68A1, STK24, LDLRAD4, CFAP53, ELMO2, LGMN, SMAGP, HR, SESN2, DAPK2, NAIF1, DOP1B, ZHX1-C8orf76, ZFYVE19, UBA1, TMBIM6, LRRC32, ANKRD33B, APOL1, LOC124903372, CYB5R5, PFDN5, MIP, RGS3, MKNK1, TWNK, SLC61A1, ULK3, MRPL37, EXT1, GYPC, CREB3L2, SLC25A25, NCOA7, DUS2, MMS19, SEC24B, ZDHHC16, EXOSC1, TIMELESS, UBL7, LRSAM1, MAPKAPK2, LPAR5, DCHS1, CLPB, PUDP, TMEM248, MTSS1, C10orf95, CHST12, RGS10, COQ10A, FOXO4, ZC2HC1C, TRABD2A, SRC, MYG1, IPPK, MANBAL, ABCG1, ABCC4, IKBKB, CXorf65, RIN3, ALDH7A1, TNN, OTUD5, SLC25A26, BCL2, SPINK4, PRKCH, ZCWPW1, SEMA4G, DDX47, GRHL2, DPEP2, FAM53B, STIM2, IRF2, KIF21B, ITPK1, SNX15, CD82, NSMCE2, ACRBP
Column: 41598_2019_40770_MOESM7_ESM.xlsx-GE_classes-Unnamed_24
Caption: Supplementary information SI-7

Genes (213): ZNF213, NEIL2, DDX56, LTB, CNPY4, SIT1, ORMDL2, ATOX1, CCM2, TMBIM1, EFNA4, SIGMAR1, CPNE6, PA2G4, DCST1, RXRB, MYC, OGDH, TRAF5, ARMC12, VDAC2, TK1, RABGGTA, ZC3H10, CBLN3, EML3, GPR84, MAN2A2, GPHA2, ATN1, MTA2, SYNGR2, SLC27A4, COQ4, GANAB, TSNAXIP1, GPR61, B3GAT3, TNF, NELFE, KMT2D, ALDH4A1, CFB, COX14, TUT1, SMARCC2, MDP1, NRL, TSSK4, KHNYN, COMTD1, ZFPL1, ROM1, THAP11, NCR3, CCDC107, TRUB2, DNAJC14, FES, SARNP, ITGA5, CBX5, LRRC23, PTMS, AAMP, TBC1D10B, NXPH4, TTC31, CETP, CATSPERH, CCDC86, ST6GALNAC4, PPP2R5B, ORAI2, SKIC2, PIP5KL1, RAB5B, TINF2, SLC2A9, RPL41, AHCYL2, ZBTB5, DGKZ, ACY3, NEDD8, COL11A2, RGS14, PLA2G15, STAC3, BLOC1S1, EFNA3, RRP12, CCDC142, MYL11, SH3TC1, IL11RA, CNPY2, KYAT1, ZNF205, TRIP6, TM9SF1, ALDH3B2, JTB, PRKRIP1, CREB3L4, RPS14, DPF2, LARP1, RDH5, GBA2, GDF11, PMEL, SLC7A6, PTPN7, DNAJB5, RGP1, ST6GALNAC6, CDK2, SLC34A1, IFFO2, SLC39A7, RPS24, C2, DPM2, TAF6, NR4A1, DXO, STARD10, TMEM187, VPS18, GPD1, KCP, ENO2, WHR1, ARAP1, GALT, RAB13, ADAM15, SLC39A13, CS, STAT6, UNC45A, SRRT, RPL10A, FKBP5, MLF2, MMP19, TLN1, HCFC1, PSMC3, GMPR2, FRMD8, SLC12A9, COXFA4L2, PCK2, TGM1, CENPT, FANCE, NTMT1, VPS51, AMZ1, MRPL53, CSRP1, ARL8A, NSMCE1, POLR3A, POLR1E, RANBP10, RHEBL1, CDCA5, NEDD8-MDP1, HDDC3, ITGA7, ATP6V1F, SPOUT1, ARHGEF39, SDR39U1, PNKD, ZNF385A, SMARCD1, EEIG1, TRAPPC9, LST1, ESYT1, LBX2, ATG2A, AIF1, GPBAR1, FAM78A, CD40, C9orf50, TMED4, TIGD3, RNF41, CD2BP2, CHMP4A, CA9, MAJIN, HSD17B8, FURIN, TMCC2, SLC39A1, CREB3, PHLDA3, AFMID, CD63, SLC25A45, MSMP, MBLAC1, SMO, ENDOG, SHMT2, RPS27
Column: 41598_2019_40770_MOESM7_ESM.xlsx-GE_classes-Unnamed_28
Caption: Supplementary information SI-7

Genes (217): NCR3, SMARCD1, MBLAC1, ITGA5, AIF1, SPOUT1, SLC34A1, CS, FAM78A, CNPY4, POLR3A, GPD1, ZNF213, CFB, CD2BP2, GDF11, FURIN, ARL8A, SLC27A4, RAB13, ACY3, SH3TC1, SLC12A9, TUT1, ALDH3B2, TRAF5, VPS51, NELFE, C9orf50, LARP1, CCDC142, TMEM187, STAC3, MLF2, KMT2D, CCDC107, VDAC2, ENO2, TLN1, JTB, SDR39U1, NTMT1, ARMC12, CATSPERH, KHNYN, RAB5B, RRP12, PRKRIP1, MYL11, GPR61, COXFA4L2, TSSK4, BLOC1S1, TNF, ZBTB5, RDH5, CCM2, ORAI2, MRPL53, MTA2, AFMID, CD63, CCDC86, PLA2G15, SLC25A45, AAMP, SPMIP1, LST1, NEIL2, DDX56, TRAPPC9, SLC39A1, PNKD, ENDOG, TRIP6, PSMC3, DCST1, MSMP, UNC45A, PHLDA3, PIP5KL1, AZIN2, CBX5, HCFC1, IFFO2, VPS18, NRL, EML3, ZNF205, NEDD8-MDP1, HDDC3, TTC31, IL11RA, RGP1, COX14, C2, TSNAXIP1, NXPH4, SRRT, EFNA4, RANBP10, OGDH, SLC39A13, ZFPL1, PPP2R5B, DXO, RPS14, THAP11, CHMP4A, TRUB2, CETP, ST6GALNAC4, HSD17B8, POLR1E, SLC39A7, SKIC2, AMZ1, CA9, ST6GALNAC6, KCP, NEDD8, DNAJB5, SMO, TGM1, TAF6, SIGMAR1, ITGA7, ATOX1, ARAP1, TM9SF1, NSMCE1, DPM2, TK1, KYAT1, FKBP5, GPR84, RPL41, PMEL, RNF41, RPS27, CDCA5, TINF2, GANAB, SLC2A9, RABGGTA, PTPN7, SARNP, RHEBL1, FRMD8, PA2G4, ATN1, TMCC2, ATG2A, CREB3L4, SYNGR2, ATP6V1F, B3GAT3, DNAJC14, TBC1D10B, SHMT2, ORMDL2, ZNF385A, CPNE6, PHF24, ALDH4A1, TMED4, FES, RPS24, CSRP1, SLC7A6, EEIG1, COQ4, SIT1, COL11A2, PTMS, GPBAR1, RGS14, DPF2, STAT6, DGKZ, WHR1, LRRC23, ADAM15, LBX2, ROM1, RXRB, GBA2, MAN2A2, TMBIM1, GALT, GMPR2, MMP19, MAJIN, COMTD1, AHCYL2, FANCE, ZC3H10, ID1, NR4A1, PCK2, GPHA2, CD40, TIGD3, ESYT1, CREB3, RPL10A, CNPY2, MDP1, EFNA3, CENPT, STARD10, CDK2, LTB, ARHGEF39, MYC, CBLN3, SMARCC2
Column: 41598_2019_40770_MOESM7_ESM.xlsx-GE_classes-Unnamed_31
Caption: Supplementary information SI-7

Genes (146): PCDHGC3, ETV6, RAB11FIP1, IFIT3, AKR1D1, GPR15LG, MDM2, PCDHGC4, GFOD1, CREB3L2, ANXA6, MRPS27, MAPKAPK2, RGS6, PCDHGA6, ANKDD1A, PCDHGA7, IFNAR2, ZNF775, PCDHGB6, GPR183, RGS16, CD44, RELT, ARHGAP18, UBASH3A, PIK3AP1, SH3BGRL3, PTCD2, SLAMF7, LIPA, LRCH1, NUBP1, IL21R, TRAF1, PCDHGA1, WIPI2, CERS6, VASH2, PCDHGA11, LMNB1, RSPH1, GPR68, IL10RA, PIGR, RAPGEF1, PRAG1, ASB2, POPDC2, NEK6, SLAMF1, CABLES1, PCDHGA3, CD84, UBR5, CEP85, PCDHGB1, FCMR, AUTS2, FCAMR, IL4R, ADAMTS12, BMP2K, BCL2, LNX1, CTNNA2, GNL1, CCDC102A, IFNGR2, TACC1, PCDHGA5, TMEM268, TSPAN14, IL10, DLGAP1, TLR7, PCDHGB4, PCDHGA2, XXYLT1, FRMD4A, SUSD1, IL19, PTAFR, SLC37A1, UBXN11, UBAC2, CRB2, SEMA4D, FAM168A, DGLUCY, BFSP2, SLC35E3, STAT3, DAPK2, ST3GAL1, TVP23A, PYGO2, PCDHGA8, PTK2B, TLR8, SH3KBP1, PCDHGA12, ARHGEF17, PCDHGB2, ANKRD33B, FIP1L1, RRAGD, HECW2, PAX5, GM2A, ZMIZ1, SHC1, PALM2AKAP2, CD48, ADGRG5, PCDHGB3, PCDHGB7, PCDHGC5, DIAPH1, PCDHGA9, COX17, UBE2L5, CTIF, PCDHGA4, CLEC16A, SMIM35, RGS3, TSPAN33, NDUFAF6, PIK3C2B, TNIK, RRM2B, PBXIP1, PDE4B, DNAJB12, PCDHGA10, ARID3B, GIMAP8, DYRK3, INAVA, CDC123, PLA1A, TMEM50B, RIN3, SLC35D4, CAVIN1
Column: 41598_2019_40770_MOESM7_ESM.xlsx-GE_classes-Unnamed_35
Caption: Supplementary information SI-7

Genes (146): DLGAP1, PCDHGA9, PYGO2, SLC35D4, ARHGEF17, ST3GAL1, IL10, BCL2, GPR68, DAPK2, RRM2B, CRB2, PCDHGA10, PIGR, GPR15LG, FCAMR, ADGRG5, FRMD4A, PCDHGA6, CD84, PCDHGB7, AUTS2, XXYLT1, SLC37A1, GM2A, CTIF, LNX1, GPR183, TRAF1, PCDHGA3, GNL1, PIK3C2B, RAB11FIP1, PTCD2, PCDHGB1, RGS16, PTAFR, CAVIN1, NUBP1, POPDC2, RAPGEF1, COX17, TLR7, HECW2, TSPAN14, CCDC102A, PCDHGB3, SMIM35, ZNF775, TACC1, LMNB1, PCDHGC3, PIK3AP1, PALM2AKAP2, CLEC16A, DIAPH1, UBXN11, RIN3, ZMIZ1, CTNNA2, UBASH3A, TVP23A, MRPS27, RRAGD, PCDHGA2, CERS6, FAM168A, PBXIP1, PLA1A, ANKRD33B, SLAMF7, TMEM268, CD48, IFIT3, SH3KBP1, AKR1D1, IL10RA, ARID3B, CREB3L2, CDC123, MDM2, DYRK3, IFNGR2, INAVA, DNAJB12, SLAMF1, LRCH1, PCDHGB4, CABLES1, RGS3, PCDHGA1, IL19, VASH2, ARHGAP18, NEK6, RELT, FCMR, CD44, PCDHGB6, SH3BGRL3, TSPAN33, LIPA, ANXA6, PDE4B, FIP1L1, MAPKAPK2, STAT3, SUSD1, TLR8, ETV6, PAX5, GIMAP8, PCDHGA5, RSPH1, PCDHGA12, PCDHGC5, SEMA4D, ANKDD1A, PCDHGA7, PCDHGA4, BFSP2, PCDHGB2, WIPI2, NDUFAF6, TMEM50B, PCDHGA11, ADAMTS12, DGLUCY, UBAC2, RGS6, TNIK, SLC35E3, ID1, IL4R, CEP85, GFOD1, BMP2K, IFNAR2, PCDHGA8, ASB2, PCDHGC4, PTK2B, IL21R, SHC1, UBR5, UBE2L5
Column: 41598_2019_40770_MOESM7_ESM.xlsx-GE_classes-Unnamed_38
Caption: Supplementary information SI-7

Paper: PMC6418152
